Paper: PMC10985965
Gene lists read by software from the paper's tables and supplementary files (Rummagene). Names were converted to human gene symbols, whatever the organism studied; row order is not kept.

Column: 12915_2024_1867_MOESM15_ESM.xlsx-Sheet1-GENE
Genes (257): ABCA7, ACTB, ACTR1B, ADAM10, ADGRB3, ADNP, ADSL, AFF2, AGRN, AKT3, ALDH5A1, ANK2, ANK3, ANKRD11, AP2S1, APH1B, APOE, ARHGEF9, ARID1B, ASPHD1, ASXL3, ATP2A2, ATRX, AUTS2, BAZ2B, BCKDK, BCL11A, BCL11B, BCL2L12, BIN1, BNIP3L, BRAF, BRSK2, CACNA1A, CACNA1C, CACNA1E, CACNA1I, CACNA2D3, CALN1, CAPRIN1, CASK, CASS4, CASZ1, CD2AP, CDKL5, CELF4, CHD2, CHD3, CHD7, CHD8, CISD2, CLCN3, CLU, CNTN4, CORO1A, CSDE1, CSMD1, CTCF, CTNNB1, CUL3, CUL9, DCC, DDHD2, DDX3X, DEAF1, DHCR7, DIP2A, DLG4, DMPK, DNMT3A, DPYSL2, DSCAM, DYNC1H1, DYRK1A, EBF3, EHMT1, EIF3G, ELAC2, ELAVL3, EMB, ENOX1, EPN2, EYS, FAM216A, FERMT2, FOXN2, FOXO3, FOXP1, FOXP2, FURIN, GABBR2, GABRB2, GABRB3, GALNT17, GATAD2A, GIGYF1, GIGYF2, GNAI1, GPM6A, GRAMD1B, GRIA2, GRIN2A, GRIN2B, GRM1, GRN, HDLBP, HECTD4, HRAS, HYI, IL1RAPL1, IMMP2L, INO80E, IRF2BPL, IRF3, KANSL1, KCNB1, KCNQ3, KDM5B, KDM6B, KIAA0232, KIAA1549, KLF6, KMT2A, KMT2C, KMT2E, KMT5B, LRRC4B, LRRC4C, LSM1, MAD1L1, MADD, MAGEL2, MAN2A1, MAP1A, MAPK3, MAPT, MBD5, MBOAT7, MECP2, MEF2C, MEIS2, MKX, MLXIP, MSI2, MYT1L, NAA15, NACC1, NBEA, NCKAP1, NCOA1, NDFIP2, NEBL, NEGR1, NEXMIF, NF1, NIPBL, NLGN2, NLGN3, NLGN4X, NR3C2, NR4A2, NRIP1, NRXN1, NRXN2, NRXN3, NXPH1, NYAP1, OPCML, PACS1, PAK6, PCDH19, PCGF3, PCNX3, PDE4B, PDIA3, PHF2, PHF21A, PHF3, PHIP, PICALM, PJA1, POGZ, POMGNT1, PPP1R9B, PPP2R5D, PRR12, PSMD12, PTEN, PTK7, PTPN11, PTPRK, R3HDM2, RABEP1, RAI1, RELN, RERE, RFX3, RIMS1, RIN3, RNASEH2C, SCN1A, SCN2A, SETBP1, SETD5, SETD6, SF3B1, SFXN5, SGCD, SHANK2, SHANK3, SHARPIN, SIN3A, SKI, SLC39A8, SLC9A6, SLC9B1, SMARCA4, SMARCC2, SNAP91, SORL1, SOX5, SP4, SPAST, SRPRA, STXBP1, SYN1, SYNGAP1, TAOK1, TBCK, TBL1XR1, TCF20, TCF4, TCF7L2, TEK, THAP8, THOC7, TM9SF4, TMTC1, TNIP1, TRAF7, TRIO, TRIP12, TSC1, TSHZ3, TXNRD1, UBE3A, UPF3B, USP9X, VPS13B, WDFY3, WSCD2, ZBTB20, ZCCHC7, ZMYND8, ZNF292, ZNF804A, ZNF823
